Paper: PMC3789264
Gene lists read by software from the paper's tables and supplementary files (Rummagene). Names were converted to human gene symbols, whatever the organism studied; row order is not kept.

Column: emm201376a.nxml--Gene_symbols
Caption: level in the investigated brain sites (Figure 1 and Tables 2, 3, 4, 5, **6**)  List of common regulated proteins in the Alzheimer's disease (AD) hippocampus (Hp) and cerebellum (Cb)MAPTMAP1AAHNAKCEND1GAPDH
Genes (5): AHNAK, CEND1, GAPDH, MAP1A, MAPT
